Source: Rummagene, which extracts columns of genes from supplementary tables. Genes are given as human symbols even where the study used another organism, and not in the table's order.

Genes (10): CA7 CA2 CA3 CA10 CA5A CA12 CA4 CA8 CA6 CA14
Column: 41426_2018_215_MOESM4_ESM.doc-0-Serotype
Caption: various prototypes and the oldest available EV-A strains as the reference sequences (Supplementary Table **S3**)  Supplementary Table S3

Paper: PMC6294798
